Source: Rummagene, which extracts columns of genes from supplementary tables. Genes are given as human symbols even where the study used another organism, and not in the table's order.

Genes (854): RPL37, PIM1, RIN1, RPL26, EIF3M, TLE5, CD55, C1orf162, CYLD, C20orf204, CCDC66, IMMP2L, CDK5R1, ZNF766, FRA10AC1, REG4, RPS29, PRAG1, TMEM204, CPA5, NOL9, NPAT, LDHB, HNRNPA1, ABRAXAS1, TTC32, CIAPIN1, NAE1, LINS1, TRIM44, MOAP1, MBNL1, RRAGB, ST13, ANKRA2, PLEKHA1, PPP1R3E, NIPAL3, TAF9, BCAS4, SELENOM, STRBP, ZNF138, ZNF263, EIF3D, RPL9, ZNF397, ST3GAL2, TMEM38B, NRCAM, RPL14, EDA, XPNPEP3, SON, RNF157, ARMCX1, APBA2, HPS4, EEF1B2, RPL8, MLLT3, ZNF24, RAB3GAP1, TNFRSF10A, KRT72, TOP1MT, KLF7, TSEN2, RPS20, RPS3, RCN3, FLT3LG, BCL11B, TRABD2A, EIF2S3, KLHL6, MTX3, MYO15B, DACT1, NET1, TGFBR2, TPCN1, CCT8, SMPD1, NOG, SCML1, ECRG4, ADD3, METTL21A, OCM, RNF138, LARS1, CFP, RPL18, RPS9, RGL4, LETMD1, ESD, AP3M2, ZNF586, IL6ST, PM20D2, ANKRD26, SNX9, RPL31, ACSS2, FAM216A, RECK, HEBP1, RPL23A, IFITM3, GGT7, EIF2S3B, RPS28, WDR43, CYSLTR1, PCYOX1, UBA52, ZNF429, EEIG1, PIK3CD, SMDT1, RPS18, ZFAND1, EIF4B, FXYD5, SUPT20H, ZNF441, RPLP0, ATF7IP2, EXPH5, RSL1D1, PHC3, NXPE3, EEA1, HSF2, GCSAM, LCLAT1, S100B, ARMH1, USP3, PRICKLE4, CHD2, EIF3H, MAML2, SLC16A11, RPL27A, UXT, RPL7, LGALS3BP, GRAMD1A, SATB1, DGKA, ERC1, ALKBH2, EIF4A2, PLD6, PFDN5, PATJ, RPS23, GIMAP1, BZW2, PPT1, MICU3, LAPTM5, DENND5A, TNRC6B, NAP1L3, SUN1, ACTN1, MFNG, TARBP1, TXK, TTC39B, TCP11L2, ZBTB18, PCSK5, COX7A2L, TMEM71, RHPN1, EIF3F, TMEM131L, RPL10A, SUSD4, ANAPC16, ZNF879, EEF2, USP44, BEND5, SNN, IFNAR1, HIVEP2, ARMCX5, ACSM3, TMEM25, SPATA6, C8orf33, RPL35A, NR3C2, LGMN, RIC3, ZBED5, GCC2, GYPC, AFF3, SLC8B1, ARMCX2, TMEM267, COX7C, CSDE1, KICS2, AKAP7, TFAP4, ATP5PO, NFRKB, KIAA1586, BOD1, MTRFR, KLHL8, CEP41, ZNF248, CYB561D2, CA6, EIF3E, RPLP2, DHX32, RGMB, LYRM7, RPS27A, AMIGO1, EPHX2, FBXL3, C2CD2, CFAP36, HRH2, TMEM106B, SFXN1, STRADB, UQCRB, ZCWPW1, CENPV, RPL38, RPL12, NPM1, RBM11, CNOT7, ZNF467, RFLNB, GCNT4, RPS19, RPL27, RIMKLB, ZC3H6, TTC9, ZNF773, PRKAR1B, RPL6, TSGA10, RPL24, EIF3L, LRPPRC, COL18A1, RPL3, INF2, EIF2A, ALKBH7, PRMT2, ZC3H7A, MCUB, THRA, NT5C3B, IFNGR2, ZNF844, TCEAL2, TNFSF8, ZCCHC7, CRTC3, CRB3, SOCS3, LIMD2, LIPT2, ERCC6L2, SAMD8, PADI4, LYRM9, PIK3IP1, AGMAT, RPL10, IL23A, PLAG1, KLHL36, CACNA1I, CISH, ZFYVE9, SUSD3, SERINC5, JAGN1, MSL3, ADPRM, USP53, RPS15, CCNI, VIPR1, EBPL, RNMT, HNRNPA0, PIM2, ZFP62, ANP32B, GIMAP7, NELL2, AXIN2, APBB1, ZNF559, CARS1, DSC1, SH3YL1, ZNF529, PLXDC1, CHD7, ERCC4, SLC27A5, ATP6V0E2, SMIM20, MMD, TRA2B, TECPR1, IFT38, ANKRD49, ZNF483, NUCB2, RPS10, IFIT5, BACH2, FAM120C, HPCAL4, PLPP6, RASSF3, SREBF1, LRRN3, FAM13A, BEX4, PRKAG2, CD37, ATG9B, LTA4H, PDK1, TIGD1, HSD17B14, RPS6KL1, PNRC1, CMTM8, RPSA, RDH14, GPR160, ZBED11, KRT18, FGD3, IPCEF1, SLC25A45, RPL22, TRIM23, PSIP1, TRMT1, EPHB6, ZBTB20, VAMP2, ZNF581, TOMM20, LEF1, CBR3, ZRANB2, RPSA2, LEPROTL1, TRIM4, CSGALNACT1, ANK3, RPL32, KPNA5, COQ6, AGBL3, RASGRP2, RASA2, EEF1D, RPL23, SBDS, TTC3, MCF2L, DPEP2, NAA16, HOOK2, SMYD5, KRTCAP3, TPT1, ETFBKMT, AARSD1, TIMM9, KCNQ1, SVIL, THAP5, ACVR1C, SINHCAF, MZF1, SEC62, ZNF512, RNF144A, FHL1, DDX6, RPS15A, C1QBP, TBXA2R, BBS2, PPFIBP2, GIMAP5, RPL30, APEX1, RPS25, ZEB1, ATM, MAK16, GGNBP2, AIMP1, TMEM123, MTHFD2L, ZNF737, NUDCD3, TRAT1, UBE2E2, FBLN5, RPL21, MDM4, ITPKB, LDLRAP1, EEF1G, ISM1, UTP23, ZBTB25, ZNF780B, NBPF1, RPS24, LRP2BP, TLE2, MINDY1, ID3, SUCLG2, DDX18, CASP10, FAM117B, ABTB3, CCDC106, NAT9, STX16, ZNF639, ZNF274, AIF1, AEBP1, RPL35, CCR7, PDE3B, SARAF, GJB6, FCGRT, HEMK2, SLC7A6, FAM153A, PABPC4, IMPDH2, CAPN7, PLCL1, PAQR8, RPL13A, CELA1, RPL34, TMIGD2, RPL29, CKAP4, C11orf58, AK5, RPL18A, BDH1, GSTM2, RPS13, ZNF518B, ZSCAN18, MXRA8, PCMTD2, LMO7, ZIK1, BCL2, ZNF43, SLC2A11, MYC, FYB1, METAP1D, ZNF506, RPL17, CDC50B, GKAP1, CHURC1, ZNF775, TESPA1, RPL39, RPL11, RTL10, CNKSR2, FBP1, ATP5MC2, KLF9, ST3GAL1, LSM5, LYRM4, GPRASP1, TMEM45B, TXNIP, RPS16, RALGAPA2, SETMAR, CHMP7, PGBD4, TNK1, ACVR1B, SLC16A10, SRFBP1, DNAH6, DENND6A, SHISAL2A, PSMG4, ZNF770, CEBPZOS, SPART, MRTFB, NT5E, ARHGAP5, DPP4, NDRG2, RPL28, TNFRSF10D, DNAJC30, ANKRD55, RBMX, IGF1R, A1BG, LTB, ANXA2R, ADTRP, ENTPD6, ACSL6, RPL13, PASK, RPS3A, C9orf72, RPS14, RAPGEF6, TOMM7, SAMD12, CBY1, RPL7A, PRXL2A, TCF7, WNT7A, TBC1D15, NAP1L1, WDR89, SDCCAG8, SFI1, FAM229B, SLC22A17, TRDMT1, MTUS1, RPS5, SSBP2, ZNF302, MARCKSL1, PABPC1, TMEM192, ZNF107, SESN3, NME4, ARL14EP, HINT1, SPATA32, HADHA, ZNF169, ZNF426, MMP28, PLEKHB1, MPP7, NOP53, DHRS3, SPINK2, RPS17, RBM43, EIF1B, ZNF141, EEF1A1, CLEC11A, ZKSCAN1, GNG7, LIAS, SPTBN1, CRLF3, KCNA3, RPS12, C12orf57, RALGPS2, TCEAL3, FAM241B, RACK1, CNBP, INPP4B, PGAP2, ZNF680, CCDC102B, GRAP, LRATD2, ZNF563, CEBPE, NUAK2, SGTB, EDAR, TATDN1, SVIP, PRKCA, REEP6, USP10, IL7R, CDCA7L, ZZZ3, TSHZ2, SYDE2, ABCD2, PTK2, RPS2, CD7, CERS6, MAGEF1, RETREG1, TTN, AMN, NECAP2, ENOSF1, RPS4X, RPL19, NPM3, CARMIL1, BEX2, PCED1B, MCRIP2, SPMIP8, SULT1B1, SPINT2, SETD6, FAN1, ZNF181, HSD17B11, MRPL45, ASB13, BEX3, ZNF677, PLLP, RPS21, SYPL1, NDFIP1, MPP1, ZNF721, RSL24D1, KLHL3, SULT1A1, ZNF609, ARMCX4, HELB, ZNF681, KRT73, ZFTRAF1, YPEL2, PDE9A, BEX5, RPL36A, ZBTB41, CITED4, ALDH6A1, SF1, RANBP6, COX4I1, PCSK1N, ZNF101, CNST, PCNP, TAF4B, GPR155, RPS27, N4BP2, CNN3, RPS7, GIMAP8, EIF2D, CAMK4, TRMT10B, FMN1, NRIP1, QTRT1, MRPS35, FHIT, ZNF91, CHD3, CMPK1, RPS6, MRNIP, RPL37A, NCF1, GAMT, NRTN, TMEM243, FCMR, TNFAIP8, NBPF15, RCAN3, NOSIP, ATXN7L3B, RPS8, HYKK, STMN3, ABLIM1, CIRBP, CALHM6, GSTM3, MORF4L1, MAN1C1, RBL2, MAL, ZNF880, CCNG1, PTGR2, RPLP1, ICA1L, RGS10, HIVEP1, RPL41, RNF175, NIFK, ATP6V1E2, ZBTB10, EIF5A, KBTBD11, RIPOR2, OXNAD1, FAU, MLXIP, RPL4, ZNF708, EIF3K, TMEM91, DCBLD2, FOXP1, SECISBP2, PFN2, LRRC7, ATP5MG, PREPL, CD27, ATP6V1G1, FBL, APP, DAP3, KLHDC1, RPS11, RPL36, UBXN1, KLHL24, ITGA6, ARRDC3, TCEA3, GPSM3, ABCE1, IGSF22, IKZF1, CCDC141, DNMT3A, SESN1, CFAP68, KNOP1, MEST, ZNF75A, COMMD6, FCER1G, ETFRF1, ZNF606, ATP8A2, SELL, MXI1, DRAM2, ZNF287, VSIG1, RPL5, ZNF776, BCL7A, PPA1, PNISR, TMEM63A, CLN5, RNF216, CASP6, ZFP14, SLC25A6, ZNF493, UBQLN2, OARD1, LSR, U2AF1L4, MEF2A, HEMGN, FBXO21, LBH, RPL15, BTF3, CARF, NACA, ROBO3, AMN1, DPH5, RMND5B, ZC4H2, SGF29, CLMB, HSBP1L1, GARRE1, MGAT4A, EFCAB13, SUMF2, PKIA, CEP68, ZNF550, RASGRF2, ZNF439, RHOH, WHAMM, SSTR3, TMEM220, PTMA, EPHA1, THEM4, IL6R, NCBP2, ZNF540, GSTT1, SLC40A1, REV1, ZNF814, ALPK1, ABHD10, HOOK1, ZNF783, PKIG, ITM2B
Column: jciinsight-10-177373-s096.xlsx-bladder_total_TcellOnly_cell_ca-Tnaive_names

Genes (967): MAN1A1, ANXA1, SRP9, ITGB1, AP3S1, RAC1, PTPRC, HLA-DRA, FBXO6, LCK, HLA-F, CHLSN, GZMM, LYN, RPS26, DYNC1H1, SCP2, PICALM, UBE2L3, APOBEC3C, ARHGEF3, NHERF1, CYRIA, BIRC6, CLIC1, PRSS23, PIK3AP1, COX6B1, DOK2, ARPC3, POLR2J, IFITM1, ORAI1, GGA1, ABCB1, PTRH1, H3-3B, GSAP, ZEB2, TSPO, SSBP3, KRT10, CD164, ADRM1, PSMA4, ROCK1, MYO9B, PPIA, MYL12A, BCAP29, DNAJB6, PPP3CC, KIR3DL2, FYN, AP2M1, NDUFA1, IKZF3, DNAJC1, GHITM, GLRX, IK, MXD4, TMEM59, GUK1, OASL, PSMB6, GZMH, ENC1, UQCRQ, SLCO4C1, MIDN, PRDM1, SAP30BP, KLF3, UBL5, VCPIP1, DPM2, BST2, FLOT1, PSMB2, ZBTB1, RPA2, APOBEC3G, ATP5MK, CHCHD2, EMC4, GOLGA4, FBXW5, TBPL1, STK10, OSTC, CD300A, PLEKHA1, CORO1A, MRPL41, TMED2, AHNAK, AKR1B1, PTGER2, GBP5, TMEM258, ADRB2, PCSK7, CCL5, NPTN, ATP5PF, ATP6V1F, S1PR5, GRAP2, SNRPD3, DDX5, SKAP2, ARHGDIA, DBI, MT-ND4L, RAB18, CYB561D2, CD3E, PTMS, SRSF9, TTC38, MYBL1, PRDX5, UBE2F, CAPN1, DDOST, TTC1, SERF2, TAF12, TMOD3, HENMT1, SNX17, ARHGAP25, UCP2, CYFIP2, TSEN54, AKNA, UFC1, GIMAP4, M6PR, NUCLEOLIN, ITGAL, TMA7, ACTG1, COX5B, ITGA4, DHRS7, SIRT7, GNGT2, EFHD2, MT1E, GEMIN7, SLC27A3, LAMTOR5, CEBPB, ZNF276, ARF1, TESC, FAM111A, TTC16, PSMB9, NPRL2, FERMT3, ATP5F1B, TNFRSF1A, EIF6, CDC37, VAMP8, PPP1R12A, MYDGF, ETFA, JAKMIP2, DGKZ, HOPX, IL10RA, ARRB2, CALM1, CD320, PSMB8, ATP5F1E, COX8A, PXN, WDR83OS, CCND3, RPS19BP1, PDGFD, SRSF7, UBE2L6, CD3D, LNPEP, RASSF4, CALCOCO1, ZNHIT1, NDUFB2, PYROXD2, CTSW, ACAA2, RGS3, AKAP13, CHN2, TBX21, GALNT10, CALR, PSME2, PTPRA, RECQL, BLOC1S1, AGTPBP1, ADAM10, ATP5MF, CMC1, ITCH, HLA-E, SYNE2, CLIC3, PATL2, FKBP11, MT-ND5, AURKAIP1, PSTPIP2, OPTN, SLAMF7, RTN4, SAMD3, BTN3A2, CDKN2D, FMNL1, ASCL2, PDLIM2, TLE5, NEDD8, C1orf122, PTPN6, PIN1, NDUFA13, SCAMP2, THEMIS2, TAOK3, GNPTAB, TAP1, FAR1, NCALD, CDC42EP3, PIN4, TRAPPC10, SH3GLB1, SCNM1, TEX264, ARHGAP10, AUH, PSAP, PTPN22, TENT5A, SYTL3, STX8, PTPRE, RAB8B, EIF4EBP2, POP4, RNF125, LITAF, KLRC2, OSTF1, FGFBP2, JOSD2, FBXO7, TAPBPL, TMEM179B, NDUFS6, FRG1, PTGDR, HNRNPA2B1, KLF2, SYTL1, ATP5MC3, CD63, DNAJC8, IFIT2, HLA-DQA1, NCAM1, ITGAM, GLTP, NDUFA12, CLEC2B, POP7, INPP5D, TSSC4, IQGAP2, TSLIG1, TPM3, RAB5IF, HPS1, MAGED2, SLC20A1, TTC14, PRR5L, AATF, TYROBP, COX5A, IQGAP1, CTBP2, DCTN3, CD74, TMX4, GFI1, MPST, ELOB, CD53, ABHD17A, CTSC, SEC11C, DDX46, TBK1, H1-3, RRBP1, TBC1D10C, ADD1, SH3KBP1, CAPN2, PIP4K2A, MT-CO1, CD52, SIRT2, G6PD, RBBP7, ANAPC5, ITGB7, RHOA, CCDC88C, RAB27A, PFN1, ARIH2, ARHGAP30, KIF21A, PPP1R18, PPP1CA, HMGB2, RAB5C, TAX1BP1, CAPNS1, SH3BGRL, CASP1, RAB4B, DNASE2, DRAP1, LAMTOR2, TRIR, OST4, CLEC2D, NAA38, IDH2, MAD2L2, GK5, PTPRCAP, MAF, VAV3, RCN2, RO60, CCDC85B, RNF166, HSD17B10, RAC2, ATRX, FEZ1, FKBP8, BAX, NDUFA6, MLEC, PRF1, TMEM165, SSR4, BCL7C, UTRN, SEL1L, ITGB2, AP2B1, CD8B, ARFGAP3, UBE2I, ZBP1, CD3G, RSRP1, MOB1A, HIGD1A, UBB, SYNGR1, CCL4, HDDC2, PSMB1, PHPT1, SERTAD3, BRK1, RSU1, LLGL2, KCNAB2, IFITM2, GPR108, RESF1, PHB1, CX3CR1, PIGT, SUPT4H1, SSBP4, WDR1, GET3, PLEKHF1, PARK7, TERF1, CARD19, RALY, ACTB, CYTH1, PCMT1, PLAC8, CFL1, POFUT4, YPEL1, SH3BGRL3, TSPAN32, GTF3C1, UBE2E3, NDUFC2, CD247, DUSP23, LRRFIP1, ARL5A, LYAR, NDUFA3, TGFB1, ARPC1B, TMEM50A, ARL4C, CD47, KIF13B, CMIP, C1orf21, HLA-DRB5, SUN2, CHST12, POLR2L, USB1, DGKD, LMAN2, SETX, PTP4A2, RPS6KA1, CST3, SLC1A7, SBK1, JTB, RPS4Y1, RNPEPL1, PYURF, CDK2AP2, RHBDF2, EIF4G3, ARL6IP5, PSMB3, GZMB, RER1, RBM39, COX6A1, MBP, COMT, SPAG7, CEMIP2, S100A4, FLNA, ADIPOR2, BHLHE40, SET, ARPC5, CYRIB, GNG5, STUB1, SYTL2, PSMA7, HIGD2A, CD58, TOR2A, BIN2, SMIM14, SH3BP2, DAZAP2, CCDC12, DYNLL1, FCGR3A, LSM3, PDIA3, VPS26A, PSMD4, VCL, ANXA5, EID1, TNFRSF1B, SRI, SLC66A3, FGR, RTF1, STARD3NL, RRAS2, COMMD8, ZBTB38, LCP1, PSENEN, ARF6, LRPAP1, ATF6B, FBXL5, HMGN3, GAB3, NCK1, KLRC4, VTI1B, APOBR, JAKMIP1, TXN, KIF19, TLN1, VMA22, ATP5ME, NDUFA9, ATP6V0D1, POLR2G, ANXA2, MYL6, PRR5, ECH1, POLR2F, LTBP4, FGL2, MYOM2, PLAAT3, MLLT6, NRDC, MSN, SSNA1, TMSB10, TGFBR1, NDUFB7, PPP2R5C, COPE, MOB2, AGTRAP, HLA-DRB1, NDUFB10, VPS13A, SLC25A20, CCDC124, INPP4A, ADA, F2R, KLHDC4, R3HCC1, SNX3, CTSD, ENPP4, CD2, EMB, ZNF683, TRAPPC1, ZNF428, ADGRG5, CEP78, RGS19, TGFBR3, SPON2, DIP2A, EPS15, H1-2, PSMA5, TPI1, SAMD9L, FAM53B, ARGLU1, MED4, RAP2B, RPS27L, FDPS, NDUFA2, ZFAND6, CCPG1, SUMO2, PRR13, CYC1, ABI3, SKAP1, SDF2, SMARCC2, RAB37, RSRC1, CST7, GZMA, PLEKHG3, IFNG, KIDINS220, SCAF11, YWHAZ, UBR2, ABHD14A, SIPA1, MEAF6, GNB2, ARL6IP1, OSBPL5, CTSS, CD81, KLRF1, EOMES, COMMD7, CD244, PNKD, GNAI2, LASP1, SAMD9, ATG2A, SDF2L1, C12orf75, SH3BP1, PKN1, SLAMF6, SLC25A4, LILRB1, SEC61G, COL6A2, PSME1, SASH3, CAP1, HSPA5, HSP90B1, ATP6V0E1, ARB2A, MECP2, WAS, OAZ1, LPCAT1, ZBTB44, SMKR1, RNF213, NFATC3, HCLS1, IRF1, GLUL, IL32, PRKCH, PAFAH1B1, PDIA6, SH3BP5, RASAL3, TRMT112, MT-CO2, WDR45, ABI1, ATP5PB, GAPDH, EHD1, CFLAR, HLA-DQA2, HP1BP3, SELENOT, AKR1C3, ITGB1BP1, MAP2K3, MAP3K8, RNF115, RORA, CALM2, PSMC3, LAIR2, SPCS2, SF3B5, BPGM, BTN3A1, MVD, MAPK1, ANAPC11, PDCD6, PTBP3, CRIP1, PROK2, HMGB1, SRGN, HLA-A, RNF181, UHMK1, ATP5IF1, CCDC107, TAPBP, JAK1, ILK, DOCK11, ZBTB7A, NME8, EBP, LAG3, HLA-C, SH2D2A, ATP1B3, TADA3, XAF1, CISD3, MED10, TMCO1, NCOR1, CRELD2, STK38, S100A6, DAXX, CCL3, PPP3CA, STX4, ACTR3, IFI27L2, ZAP70, HNRNPDL, UQCR10, ARPC5L, PYCARD, ARHGAP26, RNF167, MT-CYB, MIB2, CYBA, CTDSP1, CD99, AGPAT4, KRTCAP2, NCR3, APMAP, SIGIRR, OGA, ADGRG1, UTS2, SPSB3, TFDP2, VPS4B, MANF, THRAP3, SRP14, JAZF1, HMOX2, NKG7, ANXA4, TMEM160, MT-ATP6, YWHAH, PARP14, PREX1, PRELID1, UBE2V2, ZDHHC24, HEXA, MAP4, B2M, CARD16, ERH, PSMC4, EMP3, PEPD, LAIR1, OS9, PPIB, HLA-DPB1, GNLY, TES, MYL12B, C11orf21, TPST2, PPP2R2B, MGST3, AUP1, MCOLN2, PPDPF, S100A10, PSMB10, HNRNPA3, ID2, MYO1G, PLEK, MIEN1, MMP24OS, VASP, PLEKHJ1, ADAR, PTGDS, HCST, ACTN4, PAXX, ATP6V0B, BCAP31, H1-4, ERLEC1, MATK, ARAP2, PPP2R5A, SRRM2, SUB1, SEC61B, VDAC3, CYTH4, DTNBP1, SDF4, UBC, TSPAN2, SPPL2A, ZNF600, EFCAB14, GLIPR2, SDHC, ADAM8, CCNDBP1, HIVEP3, RAB8A, UBE2V1, APOL6, RIN3, YWHAQ, CTNNBIP1, P4HB, TMSB4X, APBB1IP, THEMIS, TRPV2, PPP4C, VPS26B, SLC75A1, FCRL6, PRMT2, LAMTOR1, LSM1, IL12RB1, KIR2DL2, WIPF1, PLAAT4, UAP1, RGS9, PYHIN1, GPAA1, ELOVL1, TINF2, MCTP2, CCDC186, HLA-B, DIAPH1, ACAP2, CDC50A, SLC52A2, STOM, CHI3L2, ATP2B4, RAP1B, RASSF1, RAB29, RABAC1, MT2A, PET100, AP2S1, RPL36AL, GALNT3, LSP1, MYO6, BID, GPR65, PSME4, FKBP2, ERBIN, TBCB, SERPINB6, PTPN18, PTRHD1, TMED9, MT-ND4, SLC15A4, ARPC4, ANXA6, CAST, RBX1, PCNT, TMEM109, HLA-DPA1, SMIM29, COPS9, USP28, RHOC, SRRT, SF3B2, SYNE1, REEP5, SYT11, POLR3GL, C9orf78, IL2RB, SELENOW, RCBTB2, CAPZB, ERP44, P2RY8, SPN, SELENOS, CD226, CDC25B, KLRD1, LPGAT1, UCHL5, MRPL10, MACF1, AOAH, POMP, FTL, GSTP1, EPHX4, BSG, CDC42SE1, CCNK, SRPK2, DSTN, IL2RG, CD160, TCF25, COPS6, VPS13C, ENSA, PRKCB, PTPN12, PARP8, MYO1F, GNG2, ARPC2, NAXE, PDIA4, CHD9, NDUFS7, SHKBP1, APLP2, TMEM208, SPCS3, VAMP5, PCID2, HPS3, RUNX3, KLRG1, TMEM273, CASP8, ACADVL, ST8SIA4, MYH9, ARHGDIB, LGALS1, PDLIM1, IER2, PTPN7, TSC22D4, CD8A, ATP8A1, TMEM9B, IGF2R, S100A11, SELPLG, MIF4GD, LAMP1, MTSS1, LY6E, CASP4, SHISA5, TMBIM6, PTPN4, XCL2
Column: jciinsight-10-177373-s096.xlsx-bladder_total_TcellOnly_cell_ca-GZMB_Teff_names

Genes (629): CREB5, EXOC3L2, CRYBB2, CNN3, SPINT2, SERPINF1, PLA2G7, RPL30, ZNF658, ZMAT1, AMT, RPL13, RPS23, ACTN1, C1QB, RPS14, EFHC2, ROBO3, ZNF717, HID1, LYPD5, ALS2CL, MAPRE3, IGSF11, CCNP, MGAT4A, VWDE, RPL11, LRRC39, CITED4, KLHL29, NEB, CAND2, BNIPL, MCF2, RBM11, COX7A1, RIC3, CRTAC1, EXPH5, STMN3, LEF1, GUCY1B1, CDH23, CCR7, ZNF814, RPL35, PRAG1, MAML2, KCNH3, ZNF671, GABBR1, LRRC25, CXADR, SFRP5, EDAR, RPL10, CSMD3, MT-CO3, ITGA6, B3GALNT1, ZNF737, MEGF6, ADTRP, FITM2, MXRA8, RNF43, RPS2, RPS15, EYS, DSC1, BCL7A, SDK2, SMIM22, CTRC, EEF1B2, RPL19, PCSK1N, PRKG2, ZBTB8A, ZNF736, ITGB1BP2, ANKRD55, PABPC1, FBLN2, SCN11A, P2RX6, RPS18, CCDC110, RPL12, RPL28, MT-CO1, RPL35A, TMPRSS13, RTKN, PATJ, RPL31, NOXA1, HSBP1L1, MT3, IGF1R, ABCA6, RPS19, ZNF101, PAQR7, MS4A7, CCDC42, GARIN1A, RPL3, CDC42BPA, METAP1D, RPL5, GRK7, TCF7, C19orf18, MYO15A, PGAM2, AKR1C2, ZNF665, GLB1L3, MT-ATP6, RPS27A, CDK5R1, MYT1, PFN2, CUBN, RPS20, KBTBD11, KRT72, RPL6, SERINC2, NEUROD2, CCL2, POF1B, AFF3, DNAH12, TMEM25, ABCC6, RPL22, BIRC7, DCBLD1, TMEM220, TRIM23, ITGA10, CATSPERT, RPS7, ZNF274, PHYHD1, PADI4, KRT18, ISM1, KCTD12, NOSTRIN, RNF175, RPS21, RPL26, RCAN3, PAPPA, VSIG10, RNF157, SLC16A2, DRC11, CHD2, RAI2, PTK6, ATM, CYP4F12, DCHS1, APP, C2orf15, C11orf65, APOC1, RPL4, ARMC12, RPS3A, RPL21, S100B, RSKR, FAM153A, EEF2, OVGP1, MICU3, RPS15A, RCN3, CAMSAP2, RPS4X, RPL36A, KRT73, MYH7B, ANKHD1-EIF4EBP3, ASIC3, LILRB5, PLXDC1, PRRT1, RPL8, ACSM3, ZNF516, TRABD2A, CDC50B, TMEM40, PFDN5, PYGM, SNCG, UNC13A, AXIN2, LSMEM2, MS4A6A, UPK3B, ATP6V1G2, ACAN, NEURL2, IGSF6, DGKA, SCML1, PLEKHH2, ZNF768, KRTCAP3, CASP5, ZNF439, TCEA3, NKAPL, HSD17B13, ECHDC3, RPSA, CCDC78, SLC22A17, PLAG1, RPL23A, FHIT, ZNF273, PLEKHG4, ZYG11A, CNKSR1, CERS3, PTPDC1, RGMB, PCDH9, CSPG5, FSIP2, MT-CYB, UBA52, RPL7, BEND5, ZNF606, TMEM123, LRRC7, SELENOP, DTWD2, GARNL3, IQCN, EIF2S3B, ZNF300, POU6F2, RBM43, SIGLEC1, RPL23, RIMKLB, CALCRL, MT-ND4, EPPK1, CDS1, AIF1, RPL32, EPB41L5, RPS13, SPMIP6, DCT, ZNF423, ARHGEF11, GALNT12, BRME1, MT-ND3, PGBD3, NCAPH2, NUAK2, KLHL34, GRM3, NOSIP, MANSC4, OSBPL10, VSIG4, GPX2, FCGRT, IL3RA, SCRN1, CRIP2, BEND3, EEF1A1, KCNAB3, CPA5, CNKSR2, BAIAP2L2, RACK1, RBMS3, SLC44A5, TRPC5, NXN, SH3RF3, ZNF605, TPBGL, GSTM2, THNSL2, OSCAR, DHRS3, GCK, CCDC154, TXNIP, FCGBP, MEST, NINL, VIL1, SPIN3, PIK3IP1, CCNB3, CDH26, FOLR2, RPL38, GNAI1, MT-ND2, NBEA, SLC3A1, ANKLE1, EDA, ZNF662, RPL37A, TBC1D8B, TRIM61, CA6, OXT, NOG, FAU, TAS2R20, USHBP1, ZNF549, EPHX1, TSSK6, ZNF594, KRT13, TCAP, FNBP1L, PNISR, FOXP1, WDR64, KCNQ1, TREML2, TNK1, CDON, MAL, A2M, LOXL2, TREM2, VNN1, TNNC2, CARMIL1, TLN2, FBXO24, EPB41L3, ZSCAN18, LRP5, CSF1R, VSIG1, RPS24, PFKFB4, TP53TG5, SOX12, RAB36, SLC26A4, ENKUR, ARL17B, RPS8, SLC5A2, LURAP1, LMOD3, VCAN, RPS16, RPL34, ZNF239, SBF2, SLC40A1, SLC9A5, RPL27, PMP22, C19orf33, WNT7A, CFAP184, RPLP2, C1QTNF9, CYP2J2, NRTN, TAS2R10, PLLP, FBP1, HSF2BP, HOOK1, LDHB, ADGRF1, CALML6, CLHC1, PLPP6, KCND3, RPS6, ADPRM, LRRC24, CCDC9B, HAS3, PLXDC2, ZNF792, GAL3ST4, RPL24, RUNDC3B, FABP4, UBE2E2, C1QA, ODAD2, NCMAP, RPS27, ASB15, APLF, TNS2, FAM228A, SPEG, RPL14, KCNA2, TAGLN, SH2D4A, NLRP6, AKAP3, NRCAM, TCEAL2, CCDC183, MTTP, CD14, PABPC3, GPR160, TMEM45B, WNK3, GALNT5, IFNGR2, SLC8B1, MPP2, PLIN4, TSPAN6, MARVELD1, SEMA4G, MYC, FAM3B, RSPH4A, PAQR8, CCL13, SPMIP8, SH3D19, OBSCN, STXBP1, NEXMIF, NOP53, CFB, CCN1, AK5, MAP7D2, GP5, CDNF, SH3YL1, ATP13A4, VSIG2, SPINK2, RPL18, KDF1, RSPH1, PDK1, MMP24, SMARCA1, DPY19L4, MT-ND1, SEC14L4, CIRBP, ASAH2, GPR82, RPLP1, TMEM176A, CELA1, LTB, RPL36, RHPN1, RPS9, C2orf92, ZNF880, ZIK1, ALDH8A1, TMEM176B, DNAJC6, RNF144A, SERPINA1, SPI1, IFTAP, C2orf81, BACH2, ZNF677, RPL7A, LIPT2, SPTLC3, AKAP19, NUPR2, MT-ND5, TRIM9, SAMD12, TXK, STAB1, TMEM150C, PIP5KL1, LHX4, SCAMP5, RPL29, RPL9, IRS1, COL6A1, S100A8, CFAP251, EPHA2, ZFYVE9, LRP6, GRIA3, MYH11, SNTG2, AMN, TCP11L2, SIRPA, COL11A2, TMIGD2, SYT8, MT-ND4L, PRXL2A, SEMA6A, C1QC, LRP1, ZBTB18, SDSL, ARHGEF4, SLC15A3, CD163, PCSK5, ANKRD31, RPS12, RPS5, TAS2R31, RPS29, HYKK, ZNF667, RPL10A, TNFRSF10D, LZTS3, KCNE1, CALY, TMIE, RNASE1, RPL15, PARS2, PDK4, NPHP1, SCML2, RPS28, AGR2, ZNF135, OTUD7A, WWC2, KLHL32, RPS3, RPS6KL1, IL24, ZNF471, HNMT, C6orf132, RND3, MANSC1, KANSL1L, ARSJ, SNN, EIF3E, SLC7A7, GPC2, ARHGAP44, EEF1D, ADAP2, PCSK4, TIGD1, RPL37, SLC60A1, EPS8, LRRC49, RPL13A, SLC7A8, ACE, TULP2, ZNF169, RIPOR2, GLIS3, LAMC3, LMO7, MAGI2, MAPK8IP2, RPL27A, EPHB6, SERINC5, STX1B, ZNF793, RPS25, IFT70A, FPGT-TNNI3K, SNX22, TPH1, ZNF610, PLD6, NUDCD3, KLF9, MT-CO2, C14orf132, ZBED3, GPRASP1, ZC3H12B, HAMP, MMP28, NELL2, DNAH6, RPL18A, KALRN, LMTK1, CHRNG, FMNL2, CLEC11A, PTK2
Column: jciinsight-10-177373-s096.xlsx-bladder_total_TcellOnly_cell_ca-Mito_names

Genes (975): THOC7, RPLP0, COX5B, PPT1, SFXN1, C11orf58, TLE5, METAP2, EFCAB14, COMMD6, TUBB, MEAF6, YTHDC1, PDAP1, PPP1CC, NIPBL, RPS29, JTB, GPX4, NPM1, HMGN2, CSDE1, BIRC3, LTB, ZRANB2, EIF3K, RNMT, STAT1, PRDX2, RPL11, ARCN1, ACTR2, TOMM7, CCDC85B, CEP350, OCIAD1, RPSA2, TMEM230, ALKBH7, EIF2A, EIF2S2, SAMD9, TNFRSF14, HNRNPH3, YME1L1, TAF7, XRCC6, ERP29, U2AF1, USP47, VAMP2, MFNG, ACTR3, SARAF, TXN2, IER2, CCT8, H1-3, LIMD2, RPL14, LCP1, PRP4K, H1-2, TOMM20, HINT1, H1-10, FAM204A, PASK, UFM1, FNTA, CYTH1, IK, LARS1, CCR7, ZNF207, PSMA1, ZNF706, PIK3IP1, COX6B1, LSM5, CAND1, CUTA, RTRAF, UXT, CNBP, NSD3, SKAP1, SH3BP5, MKRN1, PSME1, OXLD1, GSTK1, SEC61B, PNRC1, PBXIP1, RPL7, PYURF, TUT4, NDUFA5, CD37, DAZAP2, UBALD2, RPL10, ABCE1, C1orf162, NARS1, TTC1, RPL9, ERGIC3, RPLP1, ANKRD44, CMPK1, RPL36, RPL36A, CSTB, SUMO3, PCNP, LAPTM5, DOCK10, ZNF638, SYNRG, PLP2, CD46, RPS14, USP34, TAGLN2, ANXA7, TCEAL8, SCAND1, MIA3, CHD2, SRRM2, PRPF40A, TMEM131L, FGD3, NHP2, RPL18A, ACAP1, MIER1, BEX4, HAX1, IKZF1, EIF3H, HNRNPU, CAMLG, PREPL, RPL15, ABLIM1, LEPROTL1, RIPOR2, MICOS10, CMTM6, RPL37A, DEK, LRRFIP1, PARP1, NDUFB5, TOP2B, CD164, FXYD5, CLINT1, EMP3, FKBP1A, AKAP9, RPL35A, MRPL23, PRDX5, LAMTOR4, HNRNPC, YBX1, TPM3, CAST, PDCD6, ARHGEF6, FNBP4, PPP4R3A, TESPA1, RGS10, TMEM14B, EIF4B, TAGAP, ANP32B, ANXA1, SELENOH, SSB, MDFIC, ARL6IP5, SH3BGRL, TUBA1A, ARPC1B, CSNK1A1, EIF3M, ZC3H13, UBE2D2, XPC, DBNL, MRPS35, HNRNPDL, TMEM243, SSR1, SRP72, THEM4, KAT6A, DGCR6L, FHIT, ATP5MC2, SEC63, MGST3, RAP1A, SESN3, IL16, NOP53, RPL27, FAU, AIMP1, MACF1, CALM3, SRP9, NEDD8, SMC5, HSPA8, EID1, ANXA11, ISCU, LDLRAP1, KLF6, SIVA1, MOB1A, MRPS21, RPS28, SPCS1, GGNBP2, FAM162A, GRK6, RTN4, RPL37, CFAP97, MATR3, ATP1A1, EML4, RBM3, NFKBIA, EMB, ATXN7L3B, CD48, DUT, TNRC6B, RASGRP2, PIK3R1, VSIR, ANKRD36, COX7A2L, SORL1, HSP90AB1, GHITM, BLTP1, TLK1, EIF4G2, ANP32E, MYL12A, KRT10, GIMAP1, VAMP8, PLGRKT, IRF2BP2, SBDS, SYNE2, CNIH1, ARHGAP30, MZT2B, CENPC, TMSB10, CCT7, CDC42SE2, ARLN, CD52, OCIAD2, TTC14, TTC39C, LTA4H, RAD21, OSTC, DAP3, RPS4X, CHD3, JAK1, COXFA4, EPM2AIP1, CDKN2D, SH3YL1, NELL2, TBCA, RPL34, ANXA2R, SPART, NOSIP, CD6, GNL3, MYC, ENO1, ZNF101, SNX3, CHURC1, ZC3HAV1, FLT3LG, DDX18, WAPL, HNRNPM, TAF15, PPIG, COX11, UHMK1, NPC2, RAN, TMOD3, TXNIP, MED4, CDC42, RPL38, HSD17B11, PCMTD1, TNFAIP8, ARHGAP15, CAP1, PHF14, USP10, KLHDC2, PSMD7, LBH, RNF126, ATP5F1D, SLC38A1, UPF2, SLC40A1, RNH1, KIF5B, BCL11B, RSL1D1, PTPRA, PDE3B, SPEN, SUN2, XPO1, ICAM3, TCEA1, SCML4, EIF2AK2, AIF1, M6PR, OXNAD1, ZFAND1, LAT, FGFR1OP2, GOLGA7, DDX6, PAG1, NAP1L1, CCNL1, MPHOSPH8, MRPL20, EPRS1, TMEM219, TMF1, COTL1, RPL13, TMEM106B, TAPBP, GYPC, ATP6AP2, CDV3, EEF1B2, RPS4Y1, TMPO, FUBP1, LDHB, NACA, CRBN, SATB1, ACP1, GDI2, CHD1, TLN1, SSU72, ANKRD36C, GIMAP7, DARS1, CTSS, PAPOLA, NDUFA10, RCSD1, RPL39, APRT, LUC7L3, RACK1, UBE2D3, TUFM, GLG1, LBR, RASSF5, RBMX, EPC1, SCAF11, N4BP2L2, RPL22, DGKA, SAMHD1, XRN2, USP3, DPP7, MAX, PAK2, MED10, KLF3, TSR2, RPL7A, CALCOCO2, CAPZB, UQCR10, PDCD2, CD47, ICAM2, RPL13A, SUSD3, TTC3, TGOLN2, ERBIN, RPS16, CWF19L2, VAPA, PCBP1, PBRM1, AP3M2, PTGER2, SNRPF, PTBP3, RPS9, UQCRFS1, FUS, RPS2, TAX1BP1, SRSF11, WDR43, REX1BD, IFNAR1, ABHD14B, RPL32, BNIP2, RPS10, PCGF5, COX7C, C12orf57, EIF5B, PSMC5, ESD, PDCD5, YWHAB, STK17B, IL6ST, BIN1, ETS1, RSF1, HSP90B1, SYNCRIP, STT3B, CCND2, CIRBP, DDX39B, PPP1R2, GTF2F1, ZC3H15, RPL28, RASA3, NSRP1, INPP4B, WAS, SERP1, GTF3A, RPS20, CBX3, MGAT4A, H1-4, SETX, ANAPC16, EIF4H, ITGA6, ST13, CLSTN1, SNRPE, EEF2, HNRNPA0, FAM107B, LSM7, UBXN1, CAPN2, RSRP1, ADI1, NUDCD2, SF3B5, RBL2, NIN, RPS24, DDX5, THOC2, ZFC3H1, HNRNPA1, PEBP1, CCNI, SSR2, HNRNPK, SEC62, JUNB, PRDX6, CNOT7, THRAP3, TMEM147, RAB7A, XBP1, LPAR6, RPS18, ARL6IP4, RPLP2, NUB1, TTC19, HDAC1, HNRNPA3, PPP1R15A, LEF1, SERINC5, BTG2, RNF216, GPSM3, BAZ1B, SH3KBP1, ATP5PB, STAT3, SMAP1, FOSB, RNF213, THUMPD1, SOCS3, TBC1D10C, ATP5PF, ATP5F1A, EVI2B, KTN1, ATP5PD, PABPC4, PCBP2, NSMCE1, PRPF6, NEMF, KMT2A, XRCC5, BCLAF1, S100A11, NUCLEOLIN, RPL19, RESF1, BTF3, ALDOA, NFKBIZ, PRRC2C, ILF3, TRA2B, LY9, EAPP, ETFB, C19orf53, CD3G, PIM2, TNFSF10, EIF3D, ZBED11, MCUB, SLC25A5, PRMT2, RPS13, ROCK1, DNAJC8, ANKRD11, RPL5, ATP2B1, DNMT1, ZNF770, CCSER2, TMEM123, PIM1, NCOR1, PPCS, ATM, SOD1, UTRN, AHNAK, PKM, NDFIP1, EVL, TSHZ2, RPL8, VPS28, CELF2, ACTG1, TSPO, RPL12, CCNG1, TRAF3IP3, SIGIRR, SEC11A, GOLGB1, NSD1, ZNF800, UQCRB, RPL23A, DCK, BDP1, ARL14EP, ARPC5, DDX46, RANBP1, PCSK7, SEMA4D, CANX, YY1, CAMK4, DYNLT3, POLD4, CCT3, SLC2A3, NDUFB9, UBA52, UQCRH, MALT1, STAG2, LSM4, HADHA, BLOC1S4, RPSA, KMT2E, BPTF, ABRACL, JUN, GADD45GIP1, RBM17, PHF3, SSBP1, PLAC8, ARMH1, NDUFAF8, FNBP1, TOMM22, SKP1, TMED2, PPHLN1, DDX3X, MYH9, MBNL1, RAD50, DDX17, C9orf78, KIF2A, AKIRIN1, RPS21, IMPDH2, AP1S2, ATF7IP2, NAAA, TNFRSF25, RPL21, CYLD, TSTD1, ERH, NDUFA11, PABPC1, TAF9, ARHGAP45, SMC3, SFPQ, BAZ1A, IL7R, PTP4A2, NMRK1, ATP6V0E2, MDM4, GIMAP5, MARCKSL1, NOL7, C1QBP, FLI1, DDX24, EDF1, RBM27, GATA3, ARHGAP5, ANKRD12, LAMTOR1, UGP2, S100A10, C1GALT1, TRABD2A, ZNF292, PCM1, NUCKS1, SP140L, SMDT1, MRPS34, ADAR, RPS3, SON, PPA1, PDCD4, EIF3E, SF3B2, BBLN, TMED10, ZC3H7A, COX4I1, MACROH2A1, RPL35, STK4, SRSF5, WASF2, SPTBN1, HTATSF1, TKT, SMIM26, SF1, MICOS13, ORMDL1, SUMO1, BEX3, EIF3L, GIMAP2, ADD3, PTGES3, SUPT16H, ARGLU1, TRADD, TRAT1, SP110, RPL30, EIF3F, SET, DDX21, PRKDC, CWC15, IGBP1, EEF1D, CNN2, EIF3A, UBE2N, TXK, ACIN1, OSBPL8, GIMAP4, ATP5MC1, SRSF3, POLR1D, SYPL1, TMEM258, SBNO1, SSR4, TRAM1, APEX1, PNN, HCLS1, PRPF38B, MTDH, RPS6, RPL4, RPL31, ITSN2, CORO1B, ATP6V1G1, PATJ, RPS12, ARID4B, SPINT2, SUCLG2, LIMS1, ATP5MJ, SNRPD2, NUCB2, NDUFB11, PSMD4, RPS11, SETD2, AQP3, SMARCA5, SELENOM, VIM, HNRNPD, EIF2AK1, CORO1A, ATP6V0E1, DSTN, XRN1, NCBP2AS2, RPS8, PCF11, MZT2A, EIF3G, RPS7, CEP85L, ATP5MG, SVIP, ATF7IP, CD44, SGTB, RPS19, NDUFS5, ZNF148, CGGBP1, VPS13C, ANAPC5, ZNF106, DHX9, SERPINB1, WHAMM, RPL3, RBM25, POLR2I, RPS25, UQCRC2, TPR, HMGN1, DNAJB14, FOS, DENR, PSMB1, ATRAID, NAE1, SPCS3, ATRX, SERBP1, NKTR, VDAC2, YWHAZ, KLF2, RPL29, GCC2, OPTN, SINHCAF, RWDD1, HPCAL1, ZC3H11A, RCAN3, NECAP2, OGA, VPS29, ATP5F1C, TC2N, COPS6, ITM2B, MYCBP2, SLFN5, AAK1, EBPL, GPR183, NDUFA12, SFSWAP, RPS15, PMPCB, SNW1, PA2G4, STYX, RPL18, RAD23A, EIF4A2, GRB2, HNRNPR, CNTRL, CCDC66, RPL27A, RBMS1, CCND3, MAL, ITGB1, SMARCC1, APBB1IP, DUSP1, RPS5, RSL24D1, GLOD4, LCK, DNAJC19, MDH2, FBL, ODF2L, HIGD2A, ANXA6, KCNA3, RIC3, SP100, TRAPPC6A, RPL6, METTL9, UFC1, GABARAPL2, PJA2, MORF4L1, SYF2, RPS27, RPL10A, RPS27A, SLC25A6, CDKN1B, RPL26, REST, SNX6, SELL, PSIP1, ATP5PO, EIF5A, TMEM14C, ZFR, EEF1A1, POLE4, DAD1, PPP4R3B, HNRNPA2B1, BBX, KHDRBS1, BIN2, FYB1, CLNS1A, RNASET2, KMT2C, UBXN4, MRPS33, CD27, TCF7, RICTOR, LSM14A, ARHGEF1, EIF2S3, SDAD1, SMCHD1, RPS3A, SRRM1, GMFG, MRPL34, PNISR, ASH1L, GPBP1, NSA2, USP15, HP1BP3, KLF9, METTL5, TPT1, PFDN5, RPS23, CITED2, KARS1, SOD2, U2SURP, MBP, BEX2, SF3B1, RPL24, FOXP1, SECISBP2, RPS15A, RNPS1, STMN3, RAC2, ZFP36L1, COX6C, LRPPRC, TIMP1, EPB41, EIF3I, RPL23, CD69, BCL2, CFAP36
Column: jciinsight-10-177373-s096.xlsx-bladder_total_TcellOnly_cell_ca-CM_names

Paper: PMC12220972 (part 1 of 4)
